Paper: PMC12796342
Source: Rummagene, which extracts columns of genes from supplementary tables. Genes are given as human symbols even where the study used another organism, and not in the table's order.

Column: 41598_2025_31297_MOESM2_ESM.xlsx-Fig3b_HD1-11_HTR8-Unnamed_1
Genes (9): HDAC10 HDAC11 HDAC2 HDAC3 HDAC4 HDAC5 HDAC6 HDAC8 HDAC9
